Paper: PMC11644094
Source: Rummagene, which extracts columns of genes from supplementary tables. Genes are given as human symbols even where the study used another organism, and not in the table's order.

Column: gdz-2024-0004-0001-542497.nxml-Table_3-Antigen
Genes (12): CNTN1 FAT1 HTRA1 NCAM1 NDNF NELL1 PCDH7 PCSK6 PLA2R1 SEMA3B TGFBR3 THSD7A
